Source: Rummagene, which extracts columns of genes from supplementary tables. Genes are given as human symbols even where the study used another organism, and not in the table's order.

Genes (10): MAPK1, EGFR, HSP90AA1, HDAC1, AKT1, EP300, CTNNB1, TP53, MAPK3, SRC
Column: fnagi-17-1692687.nxml-Table_1-Protein_name

Paper: PMC12685849
